Paper: PMC7254540
Source: Rummagene, which extracts columns of genes from supplementary tables. Genes are given as human symbols even where the study used another organism, and not in the table's order.

Column: 978-3-030-49418-6_Chapter_15.nxml--
Caption: Wiley using the search string “business service”. This resulted in an initial set of **1**  Business service concernsC1C2C3C4C5C6C7C8C9C10C11
Genes (8): C12orf57 C2 C3 C4A C5 C6 C7 C9
